Paper: PMC11402549
Gene lists read by software from the paper's tables and supplementary files (Rummagene). Names were converted to human gene symbols, whatever the organism studied; row order is not kept.

Column: main.nxml-Table_2-Gene_Symbol
Genes (8): CPT1A, EGR1, GSTT1, HBEGF, HES4, IGFBP1, NEK3, USP2

Column: mmc2.xlsx-Table_S1-Table_S1_Detailed_information_of_RT-qPCR_primers_used_in_this_study
Genes (11): ACACB, CPT1A, EGR1, GSTT1, HBEGF, HES4, NEK3, SLC25A25, TBP, USP2, WAC

Column: mmc2.xlsx-Table_S5-Unnamed_12
Genes (456): ACACB, ACOX1, ACSBG1, ACTC1, ACY1, ADAMTSL5, ADCY1, ADH1C, ADH6, AHDC1, AK3, AKR1A1, AKR1D1, ALDH2, ALDH5A1, ALG12, ALG6, AMBP, AMY1A, ANGPT2, ANGPTL3, ANKH, APBB1IP, APCDD1L, APMAP, AQP1, AQP11, AQP9, ARHGAP29, ARL6, ARRDC1, ARSJ, ASMTL, ASPA, ASPG, ASPM, ATP11C, ATP8A1, B3GNT2, BAG1, BARD1, BCL2A1, BHLHE40, BMP10, BMP6, BRIP1, BST1, BTK, BUB1, C1QB, C3, C4A, CA9, CACNA1H, CAD, CAMK4, CAPN14, CASQ2, CBR3, CCDC92, CCNB1, CCS, CD200, CD74, CDKN1C, CDO1, CDX2, CELF5, CEP164, CHAC1, CHRNA6, CHST1, CHST13, CIB2, CLCN5, COL13A1, COL4A5, COL4A6, COL8A1, COLEC10, CORO6, CPAP, CPS1, CPT1A, CSRNP1, CTNNA2, CTSA, CUL5, CYBA, CYP1A1, CYP1A2, CYP20A1, CYP26B1, CYP2D6, CYP2U1, CYP2W1, CYP46A1, CYTH1, CYYR1, DCT, DDC, DEGS1, DENND2D, DEPDC1, DEPDC1B, DIAPH3, DLGAP5, DLL1, DNAAF2, DNAI3, DNAJC17, DNAJC3, DNAJC6, DNLZ, DPP7, DRD1, DUSP1, DUSP5, DUSP6, EEPD1, EGFLAM, EGR1, EHBP1, ELF3, EMP2, ENG, ENPP2, EPB41L4A, EPS8L2, EPS8L3, ERCC6L, ESYT2, EXOC4, EYA1, F9, FAM78B, FANCD2, FBXO21, FBXO5, FGF7, FGFBP2, FLRT2, FLVCR2, FMNL2, FOS, FOXRED1, FTCD, FTL, FUBP1, FURIN, G2E3, GAB2, GADD45A, GADD45B, GATA5, GATM, GCHFR, GHITM, GHRL, GIN1, GJA1, GNAI1, GNGT2, GNPNAT1, GPC3, GPC5, GPRC5C, GRAPL, GRPR, GSKIP, GSTT1, GYS2, H2AJ, H3C10, HAAO, HBEGF, HBZ, HCK, HERC1, HERPUD1, HES4, HJV, HMGCR, HMMR, HNF4A, HOXA5, HPSE, HS1BP3, HTR1B, HYCC2, HYDIN, IBTK, ID3, IER5, IFIT5, IFT46, IGFALS, IGFBP1, IHH, IL12A, IL1RAPL2, IL22RA1, ILDR1, IRF8, ISYNA1, ITGA2B, ITGB4, JAKMIP3, KCNS1, KIF13A, KIF15, KIF20A, KLF2, KMT2E, KPNA2, KRIT1, KRT5, L3HYPDH, LARGE1, LDAH, LIMD2, LIN28B, LPIN2, LPXN, LRP3, LRP6, LRPAP1, LRRC17, LRRTM1, LYRM4, MAB21L2, MAF, MALL, MANBA, MAP2K6, MAP3K8, MAP4K1, MASTL, MBD2, MCL1, MCM5, MDFI, MELK, MEP1B, MFSD6, MGAT5B, MIF, MIS12, MMADHC, MMP16, MMP17, MOCS1, MPL, MPP1, MRM2, MRPS10, MUSK, MYBPC3, MYC, MYCT1, MYH7B, MYL10, MYL2, MYL3, MYLIP, MYOD1, MYOM2, NAALAD2, NBAS, NCAPG, NDC80, NECAB1, NEK3, NET1, NFE2L2, NHERF1, NHSL3, NIN, NOCT, NOD1, NOX1, NOXA1, NPC1, NR0B2, NRN1L, NUSAP1, OLFML2B, OLFML3, ORM1, OSBPL3, P2RY1, P2RY4, PAH, PAQR7, PAQR8, PARP12, PARS2, PBLD, PCDH7, PCDH8, PDE4B, PDE9A, PDIK1L, PDK4, PDZK1IP1, PHF10, PHLDA2, PID1, PKHD1, PKIB, PLA2G12B, PLCB4, PLEKHA5, PLK1, PLP2, PNPLA2, PPDPF, PPFIA2, PPY, PROSER2, PROX1, PROZ, PRPSAP2, PSAP, PTP4A1, PTX3, QSER1, RAB39B, RABGGTB, RAD51B, RANGAP1, RAP1GDS1, RBM10, RBM3, RBM43, RFTN2, RGS3, RHOBTB1, RHOBTB2, RHOG, RIPK4, RMDN1, RMDN3, RNASEL, RNF144A, RNF19B, RPE65, RPH3A, RRM2, RSPO3, RSRP1, SAR1B, SCARA5, SCN5A, SEC16B, SEC63, SEPTIN12, SERINC2, SERPINB11, SERPIND1, SERPINH1, SEZ6, SGCZ, SGO1, SGSM3, SH3PXD2B, SLC12A8, SLC13A5, SLC16A4, SLC16A9, SLC25A25, SLC25A42, SLC2A5, SLC38A2, SLC38A9, SLC44A3, SLC51A, SLC66A3, SLC6A12, SLC6A6, SLC7A1, SMC2, SMG5, SNAI1, SNTB1, SNTG1, SPINT1, SPP2, SQOR, ST6GALNAC5, STARD4, STK32C, STK35, STMN1, STYX, SULT1E1, SYBU, SYT1, SYT16, TASP1, TBC1D1, TBC1D8, TBR1, TCAP, TCF7, TCTN2, TENM4, TENT5B, TGIF1, THBS1, THRB, TINAG, TLR7, TLX1, TM6SF1, TMC6, TMEM150C, TMEM158, TMPO, TMTC4, TNFRSF18, TNNT2, TOB2, TOR1AIP1, TPH1, TPRA1, TPX2, TRAF6, TRHDE, TRMT6, TRPC5, TTC29, TTC8, TTK, TUBB6, TULP4, TWIST2, UNC13C, USP13, USP2, UVRAG, VASN, VEPH1, VPS37D, VSIG10, VWA2, WASHC3, WBP1L, WDFY2, WWTR1, ZDHHC2, ZDHHC23, ZFC3H1, ZNF385D, ZNF521, ZRANB2
